Source: Rummagene, which extracts columns of genes from supplementary tables. Genes are given as human symbols even where the study used another organism, and not in the table's order.

Genes (10): CDC6, EXOC8, LSM5, MCM10, SEC13, SKP1, SUPT5H, TAF9, TRAF3IP2, WBP1
Column: msb4100103.nxml--Name
Caption: promiscuous. This survey was by no means comprehensive. We identified 10 examples (provided in **Table I**)  Examples of ‘interactively promiscuous' proteinsSEC13ACT1EXO84CDC6LSM5SKP1MCM10SPT5TAF9WBP1

Paper: PMC1693461
